Paper: PMC3604040
Gene lists read by software from the paper's tables and supplementary files (Rummagene). Names were converted to human gene symbols, whatever the organism studied; row order is not kept.

Column: v1.xml-Table_2-Unnamed_0
Genes (5): CYP2C19, CYP1A2, CYP2D6, CYP3A4, CYP2C9
